Paper: PMC9443730
Source: Rummagene, which extracts columns of genes from supplementary tables. Genes are given as human symbols even where the study used another organism, and not in the table's order.

Column: main.nxml--STATE
Caption: **Table 1**  HDI for each Brazilian StateDFSCSPRJRSPRESMSMG
Genes (6): ERMAP, MGAM, MTR, CFD, STS, TFF2
